Source: Rummagene, which extracts columns of genes from supplementary tables. Genes are given as human symbols even where the study used another organism, and not in the table's order.

Genes (547): ABCB1, ACE, ACP3, ACP5, ACTA2, ACTR3, ACVRL1, ADAM8, ADAM9, ADAMTS2, ADIPOQ, ADM, AGER, AGR2, AGR3, AGT, AIMP1, AKR7A2, AKT1, AKT1S1, AKT3, ALB, ALCAM, ALDH1A1, ALDH3A1, ALOX15B, ALOX5, ALPL, ALPP, AMACR, ANG, ANGPT1, ANGPT2, ANKRD30A, ANTXR1, ANXA1, ANXA2, ANXA3, ANXA5, AP3B1, APOA1, APOB, APOC1, APOC3, APOE, APP, ARHGDIB, ARSL, B2M, B4GALT1, BAX, BCAM, BCL2L1, BECN1, BMP1, BMP3, BMPR2, BRCA2, BSG, C3, CA2, CACNA2D2, CACNA2D3, CALCA, CAP2, CASP3, CASP8, CAT, CCL18, CCL21, CCN5, CD14, CD276, CD33, CD34, CD36, CD38, CD40, CD44, CD68, CD9, CDH1, CDH11, CDH13, CDH2, CDH3, CDH5, CDH6, CDK4, CEACAM1, CEACAM6, CEACAM7, CETP, CHGA, CHI3L1, CHIT1, CHUK, CKM, CLDN3, CLSTN1, CLTCL1, CLU, COG2, COL18A1, COL1A1, COL3A1, COL4A1, COMP, COMT, CP, CRABP1, CRIPTO, CRMP1, CRP, CRYAB, CSF1, CSF1R, CST3, CST6, CSTB, CTNNA1, CTNNB1, CTSD, CTSE, CTSG, CTTN, CUL1, CXCL10, CXCL12, CXCL16, DAO, DBNL, DDC, DDR1, DDX3X, DEFB1, DHPS, DKK1, DMXL1, DPYD, DPYS, DTNBP1, ECM1, EFNB2, EGF, EGFR, EGLN1, EIF1AX, EIF2AK3, EIF2S1, EIF4E, ELANE, ELAVL1, ENG, ENO1, ENO2, EPHA2, EPHX1, ERBB2, ERBB3, ERBB4, EREG, EXO1, EXTL3, EZR, F10, F12, F2, F3, F5, F8, FABP2, FABP3, FABP4, FABP5, FABP7, FADD, FAS, FASN, FCER2, FERMT2, FGA, FGF1, FGFR1, FGFR2, FGFR3, FHIT, FLNC, FLT1, FLT3, FLT4, FN1, FOLH1, FOLR1, FSHB, FTL, FZD4, G3BP2, GAA, GALNT3, GAPDH, GART, GCG, GDF15, GFAP, GGT1, GNA12, GOLM1, GP5, GPC3, GPX1, GPX2, GSK3B, GSN, GSTM1, GSTM2, GSTM3, GSTM5, GSTP1, GSTT1, H2AX, HAVCR1, HDAC6, HGD, HINT1, HLA-A, HLA-C, HLA-E, HMGB1, HMOX1, HNRNPH1, HNRNPK, HP, HPGD, HS3ST2, HSPA4, HSPA8, HSPB1, HSPD1, HTATIP2, ICAM1, IFIT2, IFT57, IGF1, IGF1R, IGF2, IGFBP1, IGFBP2, IGFBP3, IL13, IL15RA, IL18, IL1RN, IL2RA, IL2RB, IL4R, IL6R, INHBA, INSR, ITGA3, ITGA5, ITGAM, ITGAV, ITGB1, ITGB4, ITGB5, ITGB6, ITIH5, JAG1, JAK1, JUP, KDM5D, KDR, KIR3DL1, KIT, KLK10, KLK11, KLK13, KLK14, KLK2, KLK3, KLK5, KLK6, KLK7, KLK8, KRAS, KRT1, KRT17, KRT18, KRT19, KRT20, KRT5, KRT6A, KRT8, KRT9, LAMA3, LAMA5, LAMC2, LAMC3, LBP, LCAT, LCK, LCN2, LCP1, LDHA, LDLR, LEP, LEPR, LGALS1, LGALS3, LGALS3BP, LGALS4, LHB, LIFR, LPA, LPL, LRP2, LRP5, LRRK2, LTF, LTK, LYVE1, MAP2K6, MAP4, MAPK1, MAPK3, MAPT, MASP2, MB, MBL2, MBP, MCAM, MEP1A, MET, MGAT4B, MGMT, MIF, MLH1, MME, MMP11, MMP14, MMP2, MMP3, MMP7, MMP8, MMP9, MPO, MSLN, MTAP, MUC1, MUC16, MUC2, MUC4, MUC5AC, MUCL1, MYLK, NAMPT, NCAM1, NCF1, NGFR, NOTCH1, NOTCH4, NPM1, NPTX2, NQO1, NRAS, NRP1, NT5C, NTRK2, NUCB1, OPCML, OSMR, OVGP1, PAEP, PAH, PARK7, PCNA, PDCD1, PDCD4, PDGFB, PDGFRA, PDGFRB, PDIA3, PDLIM4, PEA15, PECAM1, PF4, PGC, PGF, PHB1, PITPNA, PLA2G2A, PLA2R1, PLAT, PLAU, PLAUR, PLG, POMC, PON1, PPL, PRDX1, PRDX3, PRKCE, PRKCH, PRKCQ, PRL, PROC, PROM1, PROS1, PSMD4, PSMF1, PSPH, PTGDS, PTK2, PTK6, PTPN1, PTPRC, PXN, PYCARD, PYY, RAF1, RAP2A, RARRES1, RBP1, RELA, REN, RET, RETN, RNASE2, RNASE3, RPL9, RPS4X, RPS4Y1, RPS6, RPS6KB1, RRM2B, RTN4, S100A1, S100A4, S100A6, S100A8, S100A9, S100P, SAA1, SARNP, SCARB2, SCGB1A1, SCGB2A1, SCGB3A1, SDC1, SELENOF, SELL, SELP, SERPINA1, SERPINA5, SERPINB3, SERPINB5, SERPINC1, SERPIND1, SET, SFN, SFRP1, SFRP2, SFRP4, SFTPD, SHBG, SHH, SIGLEC1, SLC28A1, SLIT2, SLPI, SMO, SNCA, SOD2, SPARC, SPARCL1, SPINT2, SPOCK2, SPON2, SPP1, STAB2, STAT1, STAT3, STAT5B, STAT6, STC1, STK11, STMN1, STOML2, SULT1A1, SYK, TACC2, TAGLN, TCN1, TEK, TF, TFF3, TFRC, TG, TGFB2, TGFBR1, THBS1, THBS4, THY1, TIMP1, TIMP2, TIMP3, TIMP4, TLR2, TNC, TNFRSF11B, TNFRSF1B, TNFRSF4, TNFRSF8, TNFSF10, TNFSF13B, TPD52, TPD52L2, TPI1, TPM1, TPM3, TPMT, TRIM29, TSNAX, TTR, TUBA1B, TXN, TYMP, UBE2I, UCHL1, UGDH, UPP1, USP9X, VASP, VCAM1, VEGFA, VEGFB, VEGFC, VIM, VPS37A, VWF, WDR19, WFDC2, XIAP, XPO1, YWHAE, YWHAZ
Column: 41598_2017_3226_MOESM7_ESM.xls-Sheet1-Symbol
Caption: brief information on known biomarkers for predicting various types of organ injury (Supplemental Table **6**)  Supplemental Table 6

Paper: PMC5465101
